Gene lists read by software from the paper's tables and supplementary files (Rummagene). Names were converted to human gene symbols, whatever the organism studied; row order is not kept.

Genes (29): CYP19A1 CYP1A2 CYP1B1 CYP2D6 CYP2E1 CYP2J2 CYP3A4 CYP3A5 SULT1A1 SULT1A2 SULT1A3 SULT1B1 SULT1C2 SULT1C4 SULT1E1 SULT2A1 SULT2B1 UGT1A1 UGT1A4 UGT1A6 UGT1A9 UGT2A2 UGT2A3 UGT2B10 UGT2B11 UGT2B15 UGT2B17 UGT2B4 UGT2B7
Column: v1.xml-Table_2-Enzyme_name

Paper: PMC9494623
